Paper: PMC10567772
Gene lists read by software from the paper's tables and supplementary files (Rummagene). Names were converted to human gene symbols, whatever the organism studied; row order is not kept.

Column: 41598_2023_43744_MOESM22_ESM.xlsx-8miRNA-target-mRNA-Prediction_of_downstream_mRNA_targets_of_eight_miRNAs_related_to_H19
Caption: The expression of H**1**  Supplementary Information 22
Genes (80): ADAM9 AEN ARHGEF18 ARSJ ATG14 BCL2L11 BNIP2 BTBD10 BTG2 CAPRIN2 CCDC144A CCL1 CEP120 CMKLR1 CRK CRYBG3 CXCL14 CYB561D1 DAB1 DENND10 DENND5B DNAJB9 DNAJC27 DRD1 DSG4 DYRK2 FAM222B FBXO21 FICD FOXJ3 FRRS1L FRS2 FURIN GINM1 GUCY1A1 GXYLT1 HECTD2 KIF23 KLHL15 KMT5B LIF LRP12 LRRC20 LYPD6 MAGOHB MASTL MBD5 MED17 MXD1 NBEAL1 NCOA3 NFAT5 PDCD1LG2 PDK3 PEAK1 PEX5L PFKP PHAF1 PLCXD3 RAB11FIP1 RBM20 REPS2 REV3L RLIM RNF2 RORC SAMD8 SLC24A2 SRPK2 ST6GALNAC3 TBC1D20 TRAPPC10 TRIP10 TRPM3 TUSC2 UBE2B VASP ZNF597 ZNFX1 ZXDA

Column: 41598_2023_43744_MOESM22_ESM.xlsx-8miRNA-target-mRNA-Unnamed_1
Caption: The expression of H**1**  Supplementary Information 22
Genes (173): ABCA1 ABCG4 ABHD5 ACER2 AGFG2 ANKRD9 ANO6 APCDD1 ARHGAP35 ARL5A ARMC8 ATG2B ATP1A2 ATXN7L1 BAMBI BICC1 C2CD2 C6orf120 CALD1 CAMK2N2 CAPN15 CBX8 CC2D1A CCDC71L CCNG2 CCSER2 CD69 CDC23 CDC40 CENPQ CNOT6L CNOT7 CORO2B COX7A2L CRY2 CXCL8 DENND11 DERL2 DNAL1 DOCK4 DOK6 DORIP1 DYNLT5 E2F3 EDA2R EGLN3 EGR2 ETV1 FAM117B FAT4 FBXL5 FBXO48 FEM1C FGD4 FJX1 FLT1 FRZB FSD1L FZD3 GAD2 GDF11 GIT2 GPR6 GPR63 HAUS8 HBP1 HCN4 HLF HOXB13 HTR2A IKZF4 ISM2 ITGA4 KCNK10 KDM2A KLF11 L3MBTL3 LDLRAP1 LZIC MED12L MIDN MINK1 MMP24 MOSPD2 MYO5B NHLRC3 NIN NKIRAS1 NPLOC4 NRIP3 NTN4 NUP35 ORMDL3 OSM OXR1 PCMTD1 PDE1B PDLIM5 PGM2L1 PHF6 PKD1 PKD2 PLSCR4 PPP1R3G PRR15 PRRG1 PTPN3 PTPN4 RAB11FIP5 RASA2 RASL11B RETREG3 RGMB RHOC RNF150 RSRP1 RUFY2 SACS SAMD12 SEMA7A SFXN5 SGTB SH2D5 SIK1 SIRPA SLC16A6 SLC16A9 SLC29A2 SLC2A4 SLC30A7 SMAD1 SNX8 SRCIN1 ST6GALNAC6 ST8SIA2 STC1 STK11 STK38 STRIP2 SYTL4 TAOK2 TBC1D10C TBC1D17 TMED8 TMEM127 TMEM245 TNKS2 TOLLIP TP73 TRAPPC14 TRIP11 TRPV6 TSR1 U2SURP UBE2J1 UCP3 UEVLD ULK1 USP32 USP6 VANGL1 VSX1 WDFY2 WFS1 ZBTB18 ZBTB33 ZBTB8A ZBTB9 ZDHHC1 ZDHHC8 ZFPM2 ZNF2 ZNF827

Column: 41598_2023_43744_MOESM22_ESM.xlsx-8miRNA-target-mRNA-Unnamed_2
Caption: The expression of H**1**  Supplementary Information 22
Genes (412): ABI1 ACBD5 ACSL4 ADAMTSL2 ADIPOR2 AFF4 AFG1L AGO1 AGO3 AKAP9 AKT3 AKTIP ALX4 AMER2 ANKFY1 ANKRD12 ANKRD29 ANKRD50 ARAP2 ARHGAP1 ARHGAP12 ARHGAP31 ARHGAP42 ARHGEF28 ARHGEF3 ARHGEF7 ARID4B ARL4A ARL4C ASXL2 ATE1 ATG2A ATOH8 ATP2B2 B3GALT2 BBX BCL2L2 BICD2 BICRAL BMP2K BNC2 BTBD7 C2orf69 CABLES1 CACUL1 CADM2 CAPN7 CAPRIN1 CDK6 CELSR2 CEP170 CEP57 CHD2 CHD5 CHD9 CHIC1 CIC CIT CMTM4 CNNM3 CNOT12 COL4A1 CPEB3 CREB1 CRIM1 CSF1 CSNK1A1 CSNK1G1 CUL3 CYP26B1 DAB2 DAZAP2 DCAF8 DCBLD2 DCUN1D3 DEDD DIP2A DNM2 DPF3 DPP3 DUSP8 DYNC1LI2 DYRK1A E2F2 EEIG1 EFNB1 EFNB2 EGFR EIF2S1 EIF5A2 ELK4 ELOVL6 EPHB4 ERBB3 EREG ERI1 ERMP1 ESR1 FAIM2 FAM117A FAM177A1 FAM216B FASTK FBXO10 FBXO41 FBXW11 FGF4 FGF5 FHIP2B FIGN FITM2 FMNL3 FNDC3A FOXA1 FOXB1 FOXQ1 FRMD4A FRMD4B FXR1 FYN GBF1 GDA GGCX GID4 GNA11 GNS GOSR1 GPD2 GPLD1 GPR157 HAPSTR1 HECA HMBOX1 HMGB3 HP1BP3 HS2ST1 HYCC2 ICMT IGSF10 IL1RAP IL25 INO80 IP6K1 IPCEF1 IPO9 IQSEC1 IRF1 ITCH ITFG1 ITGB6 JAK1 JCAD JOSD1 KCNS2 KIF1B KIF26B KIF3B KIF5A KIRREL1 KLHL20 KMT2C KRT81 LAMP5 LAPTM4A LASP1 LDLR LDLRAD3 LHX9 LIMK1 LIN52 LPGAT1 LRP1B LRRC55 LYSMD3 MAP3K1 MAP3K11 MAP3K12 MAP3K8 MAP3K9 MAP7 MAPK4 MAT2B MBNL3 MCM3 MECP2 METAP1 MLLT1 MSL1 MTURN MYCL MYCN MYNN MYO1D NAA30 NABP1 NBEAL2 NDEL1 NEDD4L NEK9 NEURL1B NEUROG1 NEUROG2 NEUROG3 NFIB NHLH1 NHSL3 NKX3-2 NOL4 NPAS2 NR4A3 NRBP1 NRSN1 NUFIP2 OCRL OGA PAF1 PAFAH1B2 PANK3 PCDHA1 PCDHA10 PCDHA11 PCDHA12 PCDHA13 PCDHA2 PCDHA3 PCDHA4 PCDHA5 PCDHA6 PCDHA7 PCDHA8 PCDHA9 PCDHAC1 PCDHAC2 PCYT1B PDGFB PDGFRA PFKFB3 PFN2 PGBD5 PHF1 PHIP PIKFYVE PIP4K2C PITPNA PKN2 PLCB1 PLEKHM1 PLEKHO2 POC1B-GALNT4 POFUT1 POLQ POU6F1 PPARGC1B PPP1R15B PPP1R21 PPP6R1 PPP6R2 PPP6R3 PRDM6 PREX1 PRRX1 PSD PSEN1 PSMB5 PXYLP1 QKI QTMAN RAB11FIP4 RAB12 RAB21 RAB30 RACGAP1 RAPGEF2 RAPGEF4 RAPGEF5 RAPGEFL1 RASGEF1A RB1CC1 RBBP7 RBMS1 REEP3 RGS4 RHO RIMKLA RND3 RNF145 RNF38 RORB RPA2 RPP14 RPS6KA1 RPS6KA2 RPS6KA6 RUBCN RUNDC1 RUNX1 RYBP S1PR1 SACK1F SALL1 SATB1 SCAMP2 SCML2 SCN2A SCRT2 SEMA4G SESN3 SETD7 SFMBT1 SH3BP5 SHF SIN3B SINHCAF SIPA1L3 SIRT7 SKI SLC16A12 SLC24A4 SLC25A36 SLC25A44 SLC25A51 SLC30A1 SLC35F3 SLC41A1 SLC49A4 SLC4A4 SLC4A7 SLC9A2 SLITRK3 SMAD5 SMOC1 SNTB2 SNX21 SOX4 SP8 SPTY2D1 SRGAP1 SRGAP3 SRSF12 SSH1 ST8SIA3 STAT3 STK11IP STX6 STYX SUCO SULF1 SUMF1 SV2B SYNM TAFA1 TAL1 TBC1D2 TBC1D8B TBX3 TENM1 TGFB1I1 TGOLN2 THBS2 TIMP2 TIPARP TLE4 TMEM123 TMEM168 TMEM50B TMUB2 TNFAIP1 TNFSF11 TSHZ3 TSKU TSPAN9 TWIST1 TXLNA UBASH3A UBASH3B UBE2Q2 UBR5 UHMK1 UNKL UPF3A URGCP USP3 USP37 UTP25 UXS1 VEGFA VTI1A VWA7 WAC WEE1 YES1 YOD1 YPEL4 YTHDF3 ZBTB14 ZBTB4 ZBTB44 ZBTB6 ZFP3 ZHX2 ZNF202 ZNF217 ZNF236 ZNF367 ZNF385A ZNF532 ZNF618 ZNF652 ZNF70 ZNF704 ZNF74 ZRANB1

Column: 41598_2023_43744_MOESM22_ESM.xlsx-8miRNA-target-mRNA-Unnamed_3
Caption: The expression of H**1**  Supplementary Information 22
Genes (15): BBX CCDC171 CREBL2 FBXL3 HRK HSF2 LNPEP MAP3K1 PPP6C PRKACB SLC12A6 STK4 TTPAL TWF1 YWHAB

Column: 41598_2023_43744_MOESM22_ESM.xlsx-8miRNA-target-mRNA-Unnamed_4
Caption: The expression of H**1**  Supplementary Information 22
Genes (302): ABTB2 ACACB ADAT2 ADD3 AEBP2 ALCAM AMIGO1 ANK3 ANKRD13C ANKRD50 ANKRD52 ASXL2 ATM ATP13A1 ATP8A1 ATXN1 ATXN1L ATXN2L BEND3 BHLHE22 BMP2K BRWD1 BRWD3 BTG3 C1orf21 CACNB3 CADM2 CAMK2N1 CAMKK2 CBX5 CCDC88A CCN2 CCND2 CDC42 CDH6 CDK14 CDK19 CDK2 CDS2 CEMIP2 CEP85L CHRM2 CHRM3 CIMIP2B CLCC1 CLCN4 CLIP3 CNR1 CNTNAP1 COLEC10 CRIM1 CSRNP3 CTDSPL DAAM2 DAB1 DDI2 DICER1 DIP2C DIRAS2 DOCK4 DPP10 DUSP16 EHMT1 ENC1 ENDOD1 EPB41L1 EPHA7 ERBB2 ERI1 ESR1 ETV6 EXPH5 F3 FAF1 FAM229B FAM3C FBXO28 FCHSD2 FER FGF1 FNDC3B FOSL2 FOXH1 FRS2 FRYL FUBP1 FZD3 GAB2 GCLC GIGYF1 GINS2 GLG1 GMPR GNAS GPSM2 GRWD1 GTF2A1 HCFC2 HCN4 HEATR5A HIF1A HIF1AN HMBOX1 HMG20B HMGCS1 HOMER1 HSF5 IGF1 IGF2BP2 INO80D INSYN2B IRF2 ISL2 JADE2 JAKMIP3 JMY KCMF1 KCNA1 KCNA2 KCND3 KCNH7 KCNJ2 KCTD16 KDM2A KDM5B KIAA0232 KIF3B KIT KLF7 KLHL15 KLHL20 KPNA6 LAT LIF LIN28A LIN54 LMO4 LPP LSM14B MACIR MANEAL MAP7D1 MAPK1IP1L MAPK4 MBNL1 MBOAT2 MDGA1 MEF2D MESP1 MFRP MIGA1 MRPL27 MTF1 MYLK MYO1C NAA50 NACC1 NACC2 NAV1 NCOA1 NCOA2 NEDD4 NEDD9 NEO1 NFAT5 NOTCH2 NR1H2 NR3C1 NREP NRG2 NUFIP2 NXT2 OLFML2B ONECUT1 ONECUT3 ORAI3 ORC2 OTX1 PAPPA PARD6B PATJ PDE1B PDE4D PDGFC PHAX PHC3 PHF19 PHF2 PLEKHA6 PLXNC1 PNISR POU2F1 PRDM6 PSD3 PSME3IP1 PTGFRN PTP4A3 PTPMT1 PURB QTMAN RAB11FIP2 RAB22A RAB5C RAB9A RABGAP1 RASA2 RASAL2 RBBP8 RCOR1 RIMKLA RNF145 RNF146 RNF19B ROBO2 ROMO1 RORA RTN2 RTRAF RUNX1 SAR1A SATB1 SGPL1 SH3BP4 SH3KBP1 SIK3 SIM2 SIX3 SLC2A13 SLC35A3 SLC35E1 SLC50A1 SLC6A6 SMAD2 SMAP2 SMARCC2 SMG1 SNRK SOCS5 SON SORBS2 SOX6 SPIN1 SPOUT1 STAM2 STRIP2 SUCO SULT4A1 SYNCRIP TAL2 TAOK1 TBPL1 TENM3 TENM4 TEX2 THBD THBS1 TIMCC TLL1 TLL2 TMEM170B TMEM248 TNFAIP3 TNRC6B TPM3 TRAPPC8 TRIB2 TRIM2 TRIOBP TRPC4 UBE2G1 UBE2Z UBP1 UBTD2 UHMK1 UNG UQCRB USP24 VAT1L VMA21 VPS13B VSTM4 WNT8B WNT9A XYLT1 XYLT2 YPEL5 ZBTB20 ZBTB4 ZBTB44 ZBTB47 ZC3H12C ZCCHC24 ZCCHC3 ZCCHC4 ZFP36L1 ZFP62 ZFP69B ZNF280C ZNF367 ZNF394 ZNF618 ZNF704

Column: 41598_2023_43744_MOESM22_ESM.xlsx-8miRNA-target-mRNA-Unnamed_5
Caption: The expression of H**1**  Supplementary Information 22
Genes (110): ABL2 AHCTF1 APBB2 ASF1A ASXL3 ATAD2 CCNJ CDCA7 CFL2 COX8C CROT CYBRD1 DDX5 DMRTA2 DNAJC16 E2F1 EIF5B EPGN EPHA5 EPHA7 FAM199X FEM1B FNBP1L FOXL2 FRK GAN GCNT4 GPC6 GPR137C HAS2 HIF1A IRF2BP2 KATNAL1 KMT2A KMT2B KPNA3 LAMTOR1 LRIG1 LRP8 MAPK1IP1L MCC MICAL3 MID1 MOSMO MXI1 NAV2 NBEA NEK10 NPAS3 NPM1 NR2C2 OTUD4 PALLD PDE3B PER1 PIK3R1 PKIA PLAG1 PLEKHA8 PON2 PPARA PPP6C PRRG4 PTPN21 PTPRD RABEP1 RBL1 RGS17 RNF6 RPS6KA3 SALL3 SAR1B SCAMP5 SCD5 SCN2B SERTAD2 SESN2 SHOC2 SIK2 SLC40A1 SLC45A4 SMIM14 SNX12 SOBP SOCS6 TAGAP TANC1 TBCEL TET2 TET3 THRA TIAM1 TMCC1 TMEM100 TMEM131L TMEM231 TP53INP2 TSG101 TTC9 UBXN2A UTS2B VLDLR VPS26A WDFY3 WDR82 WIPF2 YPEL1 ZBTB43 ZC3H12C ZNF362

Column: 41598_2023_43744_MOESM22_ESM.xlsx-8miRNA-target-mRNA-Unnamed_6
Caption: The expression of H**1**  Supplementary Information 22
Genes (227): ACAP2 ACIN1 ACSF2 ACVR1B ACVRL1 ADAMTS5 ADAR ADRA1B AHRR AJAP1 AK4 AKAP11 AKAP13 AP2B1 AP3D1 APP APPL1 ARHGEF11 ARID4A ARL1 ATG7 ATL3 ATOH1 ATP11A ATXN1 BAG2 BCL6 BCR BID BMP2 BNIP3L BRD4 C3orf70 C6orf62 CABCOCO1 CASP9 CCDC25 CCND1 CD226 CD274 CDH19 CELF2 CERS6 CHRM2 CHST7 CLUH CNGB3 CNNM2 COL19A1 CRIPT CYP2U1 DGKH DGKQ DIP2C DLGAP2 DNAJB6 DNAJC15 DNAJC28 DSTYK E2F5 EIF4E EIF4G2 ELOA EPAS1 ERC1 EXPH5 F3 FAT3 FBXL3 FBXO28 FBXO31 FGF12 FOXK2 GAB1 GAREM1 GNB5 GOLGA1 GPR137B GRHL2 GRIN2B HEG1 HIVEP3 HOOK3 HS3ST3A1 IL1RAPL1 IL6ST INO80D IPMK IQSEC2 ITGB8 ITPKB KCNRG KIAA0232 KLHL2 KLHL36 KLHL8 KPNA2 KPNA4 LHX6 LIMA1 LITAF LLPH LRATD2 LRCH1 LRRC40 LUZP1 MAK16 MALSU1 MAPK1 MAPRE3 MARK4 MBD2 MED6 MFAP3L MKRN1 MMP2 MORF4L1 MSMO1 MTERF4 MTSS2 MYLIP MYO9A NAPEPLD NEUROD2 NFIC NHS NIBAN1 NIBAN2 NPAT NR4A2 NSD2 NTN1 NUBP1 ONECUT3 OSBPL5 PARD6B PARP6 PDPR PLXNA1 PPARD PPP2CA PPP3R1 PRR12 PTCHD1 PTGDR RAB8B RAPGEF1 RARB RASGRF2 RASSF3 RBMS2 RCOR1 RNF128 RNF13 RNF4 ROCK2 RORA RPS6KA4 RUNX3 SAMTOR SCN1A SENP5 SHANK2 SKIDA1 SLC1A2 SLC2A8 SLC30A5 SLC36A1 SLC38A1 SLC39A9 SLC46A3 SLC48A1 SLC71A1 SLK SMOC2 SMURF1 SP9 SRI STARD4 STK17B SYNCRIP SYNE2 SYT7 TANC2 TAOK3 TBC1D9 TGFBRAP1 TLR4 TMBIM6 TMEM132B TMEM200C TMTC1 TNFRSF21 TNRC6A TNRC6B TP53INP1 TPPP TRIM32 TRIM71 TRIM8 TRIOBP TROAP TRPC4 TRPS1 TSC22D2 TTC7A TTPAL TXNIP UBE2QL1 UBE3C UNK USF3 USP31 VAV2 VPS13A WDR37 WNK1 WNT9B WWC2 XIAP YPEL2 ZBTB20 ZFP91 ZFYVE16 ZNF148 ZNF703 ZNF800

Column: 41598_2023_43744_MOESM22_ESM.xlsx-8miRNA-target-mRNA-Unnamed_7
Caption: The expression of H**1**  Supplementary Information 22
Genes (1196): AAK1 ABCA1 ABCB7 ABCD3 ABHD17C ABHD5 ABI2 ABR ACBD5 ACER2 ACP1 ACSBG1 ACSL4 ACTN1 ADAM12 ADAMTS17 ADAMTS18 ADAMTSL3 ADCY9 ADD3 ADIPOR2 ADNP ADSS2 AEBP2 AFF1 AFTPH AGO1 AGO3 AGPAT5 AIDA AK3 AKAP1 ALG2 ALPK2 AMMECR1L ANKIB1 ANKRD12 ANKRD13C ANKRD29 ANO1 ANO3 ANXA7 APOLD1 APPL1 AR ARAP2 ARC ARFGEF1 ARFGEF2 ARFGEF3 ARFIP1 ARHGAP1 ARHGAP11A ARHGAP12 ARHGAP32 ARHGEF12 ARHGEF26 ARID1A ARID4B ARIH2 ARK2C ARL8A ARMC8 ARPP19 ARRDC3 ARRDC4 ASIC4 ASXL2 ATF2 ATG14 ATG16L1 ATG4D ATP10A ATP11A ATP1A2 ATP2B2 ATP2C1 ATP6V1B2 ATRX ATXN1 ATXN1L ATXN7 AZIN1 B3GALNT2 B3GALT5 B4GALT2 B4GALT5 BACE1 BAG5 BAMBI BARHL2 BCL2L11 BCL3 BCL7A BEND3 BICC1 BICD1 BLCAP BLTP3B BMP2K BMP3 BMPR2 BNIP2 BOD1L2 BPTF BRD10 BRWD1 BRWD3 BSN BTAF1 BTBD7 BTF3L4 BTG1 C11orf96 C21orf91 C22orf31 C2CD5 C2orf42 C5orf24 CAB39L CACNA1C CACUL1 CADM2 CADM4 CALD1 CALM1 CAMSAP1 CAND1 CAPRIN1 CAPRIN2 CARD10 CARMIL1 CAST CASTOR1 CASTOR2 CASZ1 CBFA2T2 CBLB CBLN2 CBX6 CBX7 CC2D1A CCDC126 CCDC144A CCDC149 CCDC6 CCDC88A CCER1 CCM2 CCNA2 CCND1 CCND2 CCNL1 CCNT2 CCSER2 CD164 CD84 CDC42BPA CDC73 CDH11 CDH20 CDK13 CDK19 CDS1 CECR2 CELF1 CELSR1 CEP350 CEP55 CFL2 CGN CHD2 CHD5 CHIC1 CHRNB2 CHST1 CHST7 CISD3 CLCN2 CLCN6 CLIP1 CLIP4 CLOCK CLTC CNGA3 CNKSR2 CNOT6 CNOT7 CNR1 CNTFR CNTNAP5 COL19A1 COL1A2 COQ10B COQ6 COX15 COX8C CPD CPEB1 CPEB3 CPEB4 CPPED1 CR2 CRCP CREBL2 CREBRF CREBZF CRMP1 CS CSE1L CSF2RB CSMD1 CSNK1G1 CSNK2A1 CSPP1 CSRNP3 CTDSPL2 CYB561D1 CYLD DAG1 DBN1 DCAF7 DCAF8 DCBLD2 DCP2 DCUN1D1 DCUN1D3 DDA1 DDHD1 DDX3X DDX3Y DDX6 DENND1A DENND6A DGKE DHRS3 DHX33 DHX40 DICER1 DIRAS2 DKK3 DLC1 DLG5 DLX3 DMXL2 DNAAF9 DNAI1 DNAJB1 DNAJB14 DNAJC16 DNAL1 DNMT3A DOCK10 DOCK5 DSCAM DSEL DTNA DUSP7 DUT DYNC1LI2 DYNLL2 E2F8 EBF1 EBF2 EDARADD EEA1 EEIG1 EFNA5 EFNB2 EFR3A EGF EGFLAM EGR3 EHBP1 EIF4A2 EIF4E EIF4E3 ELK3 ELL2 ELMOD2 ELOA ELOVL5 EMC7 EMSY EMX2 ENC1 EOGT EPB41L5 EPC1 EPG5 EPGN EPHB3 EPHX4 EPN2 EPS15 ERBB3 EREG ESR1 ETNK1 ETV1 EVI5 EVI5L EXOC5 EXOC6B EXT1 EYA1 F3 FAAP24 FAM114A1 FAM168A FAM177B FAM234A FAM43A FAM76B FAS FASTK FAT3 FBXO10 FBXO32 FBXO40 FBXO48 FBXO8 FBXW11 FEM1C FGF10 FGF6 FHIP1A FHL5 FIBIN FICD FLNC FMR1 FNBP1L FNDC3A FNDC3B FOSL2 FOXD4 FOXD4L1 FOXF2 FOXP1 FOXP2 FRAS1 FRK FRMD6 FRMPD2 FURIN FUT4 FUT9 FZD3 FZD6 G2E3 G3BP2 GABARAPL1 GABRB2 GALNT1 GARRE1 GATAD2B GDA GET3 GFPT1 GGA1 GHR GIGYF1 GIT2 GJA1 GLCCI1 GLIS2 GLRA3 GMFB GNAQ GNB1L GNPTG GOLGA6A GOLGA6B GOLGA6C GOLGA6D GOLGA8A GOLGA8B GOLGA8F GOLGA8G GPBP1 GPR137B GPRIN3 GRAMD1B GRB10 GRIN2A GRK6 GRM4 GRSF1 GSKIP GTF2A1 GTF2H1 HAPLN4 HAVCR1 HBP1 HCFC2 HDAC4 HDAC7 HDLBP HECTD3 HECW2 HEG1 HEY2 HGF HHIP HIC1 HIF1A HIP1 HIPK1 HIPK2 HIPK3 HLF HMGCS1 HNRNPA1 HNRNPD HNRNPF HNRNPU HNRNPUL1 HNRNPUL2 HOMER1 HOXA5 HOXA9 HOXD1 HOXD4 HPRT1 HRK HS3ST5 HSPA2 HSPA4L HSPBAP1 HYCC2 ID2 ID4 IGF1 IGF2R IGFBP3 IGSF10 IGSF3 IKZF1 IL1R1 IL1RAP IL1RAPL1 IL6ST ILDR1 IMPDH1 INHBA INHBB INO80 INO80D INSIG1 IREB2 IRX4 ITCH ITGA11 ITGA2 ITGA6 ITGB3 ITGB8 ITPKB ITPRIPL2 ITSN1 IVNS1ABP JADE1 JARID2 JAZF1 JCAD KALRN KATNAL1 KAZN KBTBD8 KCNA4 KCNC2 KCNC4 KCNH1 KCNH5 KCNJ2 KCNJ6 KCNK10 KCNK2 KCNQ5 KCNV1 KDM2A KDM2B KHDC4 KIAA1217 KIAA1671 KIAA2013 KICS2 KIF13A KIF13B KIF1B KIF3A KIT KLF10 KLF13 KLF2 KLF6 KLF7 KLHL11 KLHL17 KLHL20 KLHL28 KLHL3 KLHL42 KNSTRN KNTC1 KPNA3 KPNA4 KPNA6 KRAS L3MBTL3 LBH LCLAT1 LDAF1 LDLR LEMD3 LGALSL LHX9 LIF LIMCH1 LIMD2 LIN28B LIN9 LLGL2 LMLN LNPEP LONRF1 LONRF3 LPGAT1 LPP LRCH1 LRCH2 LRIG1 LRIG3 LRP12 LRP2 LRRC40 LRRC8B LRRK1 LRRTM2 LSAMP LSM12 LUZP1 LVRN LZIC MACF1 MACIR MAGI2 MAML1 MAN1C1 MAP3K1 MAP3K12 MAP3K2 MAP4K3 MAPK1 MAPK8 MARK2 MASTL MB21D2 MBD2 MBD6 MBNL1 MBNL2 MBNL3 MCC MCTP1 MDM4 MECOM MECP2 MED12L MED13 MED13L MED26 MEF2A MEF2C MEF2D MEMO1 MEX3A MFSD6 MGAT5 MIB1 MICAL2 MICAL3 MID1 MID1IP1 MIER1 MIGA1 MIGA2 MINK1 MIPOL1 MLEC MLLT10 MLLT6 MMGT1 MOB1B MON2 MOSMO MPPED2 MPRIP MRPL17 MRTFB MSI2 MSMO1 MTF2 MTMR10 MTMR12 MTMR6 MTUS1 MXD1 MYBL1 MYCL MYCN MYLIP MYPN MYT1L NAALADL2 NACC1 NACC2 NALF1 NANP NAPB NAV3 NBEA NBEAL1 NBEAL2 NCALD NCF1 NCKAP1 NCKAP5 NDFIP2 NDNF NEK10 NEK9 NEURL1B NEUROD1 NEUROD4 NEUROG1 NF1 NFATC2 NFIA NFIB NFIC NGDN NHS NHSL2 NKAPD1 NKRF NKX6-1 NLK NMT2 NOCT NOL4 NPAS2 NPAS3 NPEPL1 NPFFR2 NPTN NPY2R NR1H3 NR3C2 NRARP NRBF2 NRBP1 NRDC NRK NUAK1 NUDCD3 NUDT13 NUFIP2 NUP37 NUP54 NUS1 OCRL ONECUT1 OSBPL6 OTUD1 OTUD7B PACS1 PAK6 PARM1 PARP8 PARVB PATL1 PCBD2 PCDH1 PCDH12 PCDH7 PCDHA1 PCDHA10 PCDHA11 PCDHA12 PCDHA13 PCDHA2 PCDHA3 PCDHA4 PCDHA5 PCDHA6 PCDHA7 PCDHA8 PCDHA9 PCDHAC1 PCDHAC2 PCGF5 PCLAF PDE3B PDE4A PDE5A PDE7B PDIK1L PDK1 PEA15 PEX5L PFKFB3 PFN1 PFN2 PGK1 PGM2L1 PHACTR4 PHAF1 PHAX PHF12 PHF13 PHF14 PHF20 PHIP PHLDA1 PHLDA3 PHLPP2 PHTF2 PI15 PI4KA PIK3C2A PIK3CA PIK3CB PIK3R3 PITPNM2 PITX1 PKNOX1 PLA2G10 PLAA PLAG1 PLCB1 PLCL1 PLCL2 PLPPR1 PLXDC2 PLXNA4 PLXNC1 PMEPA1 PNRC1 PON2 POSTN POU2F1 POU3F2 POU4F1 PPARA PPFIA2 PPIG PPM1A PPP1R13L PPP1R15B PPP2R5A PPP2R5E PPP4R4 PPP6R1 PPP6R2 PPP6R3 PPTC7 PRC1 PRICKLE2 PRKAA1 PRKACB PRKAR2A PROX1 PRR14L PRR5L PRRT3 PRUNE2 PSAP PSD PTCHD4 PTGES3 PTK2B PTPA PTPN14 PTPN21 PTPRG PURG QKI R3HDM2 RAB13 RAB14 RAB18 RAB1A RAB21 RAB23 RAB2B RAB33B RAB34 RAB4A RAB5B RAB8B RABGAP1 RACGAP1 RAD51D RAF1 RAI2 RALGPS1 RALGPS2 RAP1A RAP1B RAP2B RAP2C RAPGEF2 RAPGEF4 RAPGEFL1 RAPH1 RASA1 RASGEF1A RASSF2 RBBP8 RBFOX2 RBMS1 RBMS3 RDH12 REEP1 REEP3 RELCH REST RFX1 RFX4 RGL1 RGMB RGP1 RGS21 RHOB RIC3 RICTOR RIMKLA RIMS2 RLIM RNF11 RNF111 RNF130 RNF145 RNF167 RNF19A RNF2 RNF216 RNF38 RNF44 ROBO2 ROR1 RORA RPAP3 RPS24 RPS6KA2 RPS6KA5 RRAGC RRAGD RSPH10B RTN1 RTN4RL1 RUNX3 RXRA S100PBP S1PR1 S1PR2 SACK1D SACK1F SACK1G SAMD4A SAMD8 SAMTOR SAR1A SAR1B SATB1 SCARF1 SCML2 SCN1B SCN2A SCN3A SCN8A SCUBE3 SDC1 SEC11A SEC22A SEC24D SEC61A1 SEC61A2 SEC63 SECISBP2L SEL1L3 SEMA4C SEMA6D SERINC3 SFMBT1 SGCB SGCD SGK1 SGMS2 SH3D19 SH3KBP1 SH3PXD2A SH3RF3 SHC3 SHROOM3 SHTN1 SIK3 SIN3B SIPA1L1 SIRT5 SIVA1 SIX1 SKIL SLC12A7 SLC16A7 SLC17A6 SLC22A3 SLC24A3 SLC24A4 SLC25A12 SLC25A34 SLC25A44 SLC25A6 SLC26A4 SLC27A1 SLC2A1 SLC2A13 SLC2A4RG SLC30A7 SLC31A2 SLC35D1 SLC35E2B SLC35F1 SLC35H1 SLC37A1 SLC48A1 SLC49A4 SLC67A2 SLC6A11 SLC6A6 SLC6A8 SLC9A1 SLC9A2 SLC9A6 SLIT1 SLMAP SMAD5 SMARCA2 SMARCD2 SMCR8 SMG1 SMOC2 SMURF1 SNIP1 SNPH SNTG1 SNX17 SNX18 SNX27 SOCS1 SOCS3 SOCS6 SORL1 SOS2 SOWAHB SOX12 SOX21 SOX5 SOX6 SPART SPATA12 SPATA2 SPATS2L SPEN SPHK2 SPIRE1 SPOCK1 SPRED2 SPRY3 SPRYD3 SPTSSA SPTSSB SRGAP3 SRPK2 SRPX2 SRSF6 ST3GAL5 ST8SIA4 STAM2 STAMBPL1 STEAP2 STIMATE STK26 STK35 STK38 STK39 STRN3 STX12 STX18 SULF1 SUN1 SUZ12 SV2A SV2C SYBU SYN1 SYNCRIP SYNM SYNPO2 SYT1 SYT11 SYT2 SYT6 TAF4 TARS1 TBC1D12 TBC1D25 TBC1D8 TBCEL TBK1 TBR1 TBX18 TCIM TENT2 TENT5A TENT5B TESK2 TET3 TFCP2L1 TFDP2 TGFBR2 TGIF1 TGM2 TGM3 TGM5 TGOLN2 THBS1 THRA THRB THSD7A TIA1 TIPARP TLCD5 TLN2 TMBIM6 TMEM106B TMEM132B TMEM151B TMEM196 TMEM236 TMEM245 TMEM25 TMEM250 TMEM47 TMEM59 TMEM64 TNFAIP3 TNFRSF12A TNFRSF1B TNIP1 TNKS TNPO2 TNRC6A TNRC6B TNRC6C TOGARAM1 TOM1L2 TOR1B TP53INP1 TPCN1 TPRG1 TPRG1L TRABD2B TRERF1 TRIM23 TRIM33 TRPC3 TRPM3 TRPM6 TSC1 TSHZ3 TSPOAP1 TTC9 TTYH3 TUB TXK TXLNA TXLNG UBAP2L UBE2A UBE2D2 UBE2D3 UBL3 UBN1 UBN2 UBXN2B UCP3 UHMK1 UHRF2 ULK2 UNC13A UNC93B1 USP12 USP13 USP33 USP37 USP6 USP8 VAMP3 VANGL1 VAPA VAT1L VAV2 VCF1 VCPIP1 VGLL3 VGLL4 VKORC1L1 VMP1 VPS35 VPS37A VPS37B VPS4B VPS53 VSIG10 VSIG10L VSTM2B VTI1A WAC WBP1L WBP4 WDFY2 WDFY3 WDR1 WDR20 WDR26 WDR44 WDR45B WNK1 WNK3 WNT1 WNT10A WNT3 WNT7B WRNIP1 WWP1 XYLT1 YAF2 YTHDF2 YY1 ZBTB10 ZBTB11 ZBTB14 ZBTB18 ZBTB20 ZBTB39 ZBTB4 ZBTB46 ZBTB47 ZBTB7B ZC3H10 ZDHHC18 ZDHHC2 ZDHHC23 ZEB2 ZER1 ZFAND6 ZFP91 ZFPM2 ZFYVE26 ZFYVE9 ZHX3 ZIC5 ZMAT3 ZMYND11 ZNF217 ZNF367 ZNF445 ZNF469 ZNF516 ZNF521 ZNF609 ZNF644 ZNF654 ZNF70 ZNF710 ZNF711 ZNF772 ZNF800 ZNF804A ZNF827 ZNRF2 ZPLD1 ZRANB2
